Paper: PMC2263127 (part 9 of 9)
Source: Rummagene, which extracts columns of genes from supplementary tables. Genes are given as human symbols even where the study used another organism, and not in the table's order.

Column: pone.0001816.s001.xls-Raf1_down_Creighton-Symbol
Genes (928): AAR2, ABCA2, ABCC5, ABHD10, ABHD11, ABHD4, ABLIM1, ABLIM3, ACKR3, ACOX3, ACSL3, ACTA2, ACTR5, ACTR8, ACY1, ADAM22, ADGRG1, ADGRV1, ADIPOR2, ADIRF, ADNP, ADO, AGA, AGAP1, AGO2, AGR2, AHCY, AKAP12, AKIP1, AKR1A1, AKR1C2, AKTIP, ALCAM, ALDH18A1, ALDH3A2, ALDH3B2, ALG3, AMFR, AMOTL2, ANAPC5, ANGEL1, ANK3, ANOS1, ANXA6, AOPEP, AOX1, APBB2, API5, APLP1, APPL2, APTX, AQR, AR, ARAF, AREG, ARFGAP1, ARFGEF1, ARFGEF2, ARFIP2, ARG2, ARHGAP19, ARHGAP8, ARHGEF10, ARID5B, ARL1, ARL3, ARMCX6, ARPC5L, ARSD, ASPSCR1, ASS1, ASTE1, ASXL1, ATF5, ATG5, ATP13A1, ATP2A2, ATP2A3, ATP6V0A4, ATP6V1H, ATP7A, ATP8A2, ATP9A, ATPAF2, AUTS2, AVL9, B3GALNT1, B4GALT5, B9D1, BAG1, BAG2, BAG3, BAMBI, BBS4, BCAP29, BCAS3, BCL11B, BCL2, BCL9, BDH1, BIK, BLMH, BLTP2, BMERB1, BMP4, BMS1, BNIP3, BNIP3L, BPNT2, BRD2, BTBD7, BTG1, BTG3, BTRC, C8orf33, CACFD1, CACNA1A, CACNA1D, CACNA1H, CALCR, CALCRL, CALML5, CAMTA1, CAND1, CANT1, CAPG, CASK, CATSPERB, CBLB, CCDC170, CCDC22, CCDC25, CCND1, CD151, CD24, CD302, CD320, CDK16, CDK20, CDV3, CEACAM5, CEACAM6, CELSR2, CEMIP2, CEP15, CERS2, CERS4, CFAP206, CHCHD7, CHD5, CHMP4A, CHMP6, CHPT1, CHST15, CHST5, CHST7, CHTOP, CINP, CISH, CITED2, CKMT1B, CLCN4, CLEC11A, CLIC3, CLN8, COBLL1, COG8, COMMD5, COMMD9, COQ7, COQ8A, COX6C, CPE, CPNE1, CPSF1, CRAT, CRBN, CSE1L, CSNK1D, CSPG5, CSTA, CSTF3, CTBP1, CTNNAL1, CTNNBIP1, CTNND2, CTPS2, CTSB, CTSD, CWF19L1, CXCR4, CYB5A, CYBA, CYLD, CYP2J2, CYP4B1, DBN1, DCPH1, DCTN3, DCTN5, DCXR, DDAH1, DDI2, DDIT4, DDR1, DDX27, DENR, DESI2, DGCR6, DGKQ, DHCR7, DHX15, DIABLO, DIO2, DKK1, DLC1, DLG5, DLGAP4, DNAJB12, DNAJC12, DNAJC15, DNMT3B, DNPEP, DYNC2H1, E2F5, EBP, ECHS1, EDN1, EEA1, EEF1B2, EEF1D, EFHD1, EFNB2, EGR3, EHD3, EI24, EIF1, EIF2AK1, EIF2B4, EIF2B5, EIF3C, EIF3H, EIF4A1, EIF4B, EIF4EBP2, ELAPOR1, ELK3, ELK4, ELP5, EMG1, ENAH, ENDOG, ENPP1, ENPP2, ENSA, EPB41L1, EPB41L4B, EPS8L1, ERG, ERGIC3, ESR1, EXOSC4, F9, FAM149B1, FAM216A, FAM234B, FAM53B, FAM8A1, FANCF, FARP1, FARS2, FASN, FBXO42, FBXW2, FBXW4, FGF22, FGFR4, FJX1, FKBP4, FNTB, FOCAD, FOXA1, FOXJ3, FOXO3, FRAT1, FRAT2, FRK, FTL, FTO, FTSJ1, FUT8, FXYD3, G6PC3, GAB2, GABRB3, GABRG2, GADD45B, GADD45G, GAGE1, GAGE4, GAK, GALC, GALNT12, GALNT14, GALNT7, GAPVD1, GATA6, GBF1, GCFC2, GCN1, GDAP1, GEMIN6, GFUS, GGA1, GGA2, GGT1, GGTLC1, GHR, GID8, GK, GLS, GLUL, GNA14, GNL3L, GOLGA1, GOLGB1, GOLM1, GP5, GPAA1, GPATCH2, GPC5, GPD1L, GPKOW, GPN3, GPR143, GRB14, GRK4, GSTM1, GSTM4, GSTZ1, GTF2E1, GTPBP6, GULP1, H2AC16, H2AZ2, HACD2, HAL, HBA1, HCFC1R1, HDAC6, HDGFL3, HDHD5, HHEX, HILPDA, HIP1R, HK1, HLA-DRB3, HNRNPA3, HNRNPD, HNRNPDL, HOMER1, HSD17B10, HSPA6, HSPB8, HSPBP1, HTR2C, HTT, HYPK, ID2, IER3, IFNGR2, IFT122, IFT52, IFT57, IFT74, IGBP1, IGFBP2, IGFBP4, IGFBP5, IGSF3, IL11RA, IMPDH2, INPP4B, INPP5A, INPP5F, INSIG2, INSR, INTS15, INTS8, IPO4, IQSEC1, IRS1, IRS2, IRX5, ITGAE, ITM2A, ITPK1, IVNS1ABP, JARID2, JPT2, JUN, JUP, KAT6B, KCNJ13, KCNK5, KCNMB4, KDELR3, KDM5C, KDM6A, KIAA0040, KIAA0232, KIDINS220, KIZ, KLF8, KPNA1, KRR1, KRT10, KRT13, KRT19, KYNU, LAMA2, LAPTM4B, LDLRAD4, LEFTY2, LEPROTL1, LIN37, LIN7C, LITAF, LONP2, LPGAT1, LRIG1, LRP12, LRP2BP, LRP3, LRRC31, LTA4H, LTBP1, LYPD1, LYPD3, LYPLA2, MACF1, MAEA, MAFB, MAGED1, MAGED2, MAGEH1, MAN2B2, MAOA, MAP3K4, MAPKAP1, MARCKS, MB, MBP, MCAT, MDC1, MDK, MECOM, MED13L, MEIS2, MEOX2, METTL13, MGAT4A, MGMT, MICU1, MID2, MKI67, MLF1, MLPH, MLST8, MME, MMP16, MMP24, MOSPD2, MPDZ, MPI, MPL, MPPED2, MPST, MPZL1, MRPL23, MRPS16, MRPS27, MRPS28, MSMB, MSRB1, MSX1, MTDH, MTIF2, MTMR1, MTMR7, MTX1, MUC5AC, MXI1, MYB, MYBBP1A, MYLK, MYO1B, MYT1, MZF1, NAA16, NAP1L1, NAP1L3, NARF, NBPF1, NBR1, NCAM2, NCBP2, NCDN, NCLN, NDUFA9, NDUFB11, NEDD4L, NET1, NF1, NHERF1, NINJ1, NMD3, NOL9, NOLC1, NOSIP, NOTCH2, NPRL2, NPY1R, NR5A2, NRP1, NSF, NUCB2, NUDT18, NUDT2, NUDT4, OGDHL, ORC5, OSBPL2, OSBPL3, OSER1, OSR2, OSTF1, OTUB2, P2RX4, P2RX7, P4HA1, P4HA2, PABPC1, PAK2, PALS1, PAPSS2, PAX8, PAX9, PBX1, PCBD1, PCDH11X, PCDHB8, PCGF3, PCIF1, PCP4, PCSK1N, PDCD11, PDCD4, PDCD6IP, PDCL, PDE3B, PDE6A, PDGFRL, PDK3, PDS5A, PDZK1, PELI1, PES1, PEX11B, PEX12, PEX14, PEX2, PGAM1, PGBD3, PGR, PHACTR2, PHF10, PHKG2, PI4KB, PIAS2, PIAS3, PIGF, PIGG, PIGO, PIK3C3, PKIG, PKP4, PLAGL1, PLAGL2, PLCB4, PLEK2, PLEKHA5, PLEKHF2, PLPP2, PLS1, PMP22, PMVK, POLR2E, POLR2J2, POLR2L, POP1, POP5, POPDC2, PPA2, PPDPF, PPP1CC, PPP1R12A, PPP1R13B, PPP1R3C, PPP2R2A, PPP3CB, PQBP1, PRAF2, PRDM4, PRICKLE4, PRKD3, PRKRIP1, PROS1, PROSER1, PRPF31, PRPF6, PRPS2, PRR3, PRUNE1, PSMB1, PSMD4, PSTPIP2, PTGER2, PTGS1, PTPN11, PTPN21, PTRH2, PUF60, PXDN, PYCR1, PYCR3, RAB1B, RAB26, RAB29, RAB30, RAB38, RAB3B, RAB40B, RAB5IF, RABEPK, RAE1, RALGAPB, RAPGEFL1, RASGRP1, RB1CC1, RBM3, RCL1, REEP1, REL, RET, RFTN1, RGL2, RGPD5, RGS10, RHAG, RHOB, RHOD, RHOQ, RHOT2, RIC3, RLN2, RMND1, RND3, RPL10A, RPL11, RPL13A, RPL15, RPL3, RPL32, RPL35A, RPL6, RPL7, RPLP0, RPN2, RPS13, RPS20, RPS24, RPS4X, RPS6, RPS7, RPS8, RRAGD, RRP12, RUVBL2, RWDD2A, RXYLT1, S100A13, S100A14, SAMD4A, SAR1A, SCAMP2, SCAND1, SCARF1, SCN11A, SCN3B, SCUBE2, SCYL3, SDC1, SDC2, SEC16A, SEC24C, SELENBP1, SEMA3B, SEMA3C, SERINC3, SERPINA1, SERPINA3, SESN1, SGCG, SGSH, SH3BGRL, SH3GL3, SHQ1, SHROOM2, SIDT1, SIRPA, SKIC2, SLC12A7, SLC16A1, SLC18A2, SLC19A1, SLC1A1, SLC25A11, SLC25A15, SLC25A16, SLC25A30, SLC25A40, SLC27A2, SLC2A1, SLC2A10, SLC30A4, SLC30A9, SLC35A2, SLC35E3, SLC35H1, SLC37A1, SLC39A4, SLC39A6, SLC39A8, SLC3A2, SLC41A3, SLC4A4, SLC7A2, SLC7A4, SLC7A5, SMAD7, SMC5, SNAP23, SNAP25, SNAPC5, SNRNP25, SNX16, SORD, SORL1, SOX4, SOX9, SPATA2, SPATA7, SPDEF, SPHK2, SPTBN1, SRPRB, SRSF6, SRSF9, ST3GAL5, ST8SIA3, STAT5B, STOML2, STX18, STX6, STX8, SUB1, SUMO3, SURF1, SURF2, SUSD4, SUV39H1, SYNCRIP, SYNE1, SYNGR1, SYNGR2, SYTL2, TACC2, TATDN2, TAX1BP3, TBC1D12, TBC1D16, TBC1D19, TBC1D31, TBC1D5, TBCD, TBCE, TBP, TBX2, TCEA1, TCF12, TCP1, TCTN3, TENT5C, TFCP2L1, TFF1, TFF3, TFPT, TFRC, TGIF2, TGS1, THADA, THTPA, TIMM17B, TIMP1, TJP3, TKFC, TLE1, TM6SF1, TM7SF2, TMED10, TMEM147, TMEM164, TMEM183A, TMEM187, TMEM268, TMEM47, TNC, TNFRSF11B, TNFSF4, TNIP2, TOB1, TOMM20, TOMM70, TOP2B, TOR3A, TPD52L1, TPK1, TRAF3IP3, TRDMT1, TRIAP1, TRIB1, TRIM44, TRIM45, TRIM9, TRIP13, TRMO, TRPS1, TRRAP, TSC22D3, TSPAN15, TSPAN3, TSPAN4, TSPAN6, TSPYL1, TSPYL5, TST, TTC17, TTC39A, TTI2, TWNK, TXNL4A, TYW2, U2AF2, UBA1, UBAP2L, UBE2D4, UBE2J1, UBE3B, UBE4B, UBL3, UBP1, UBXN8, UGDH, UGT2B28, UNC13B, UPK1B, UQCC1, UQCRB, USP9X, UST, UXT, VAMP4, VAMP5, VASH1, VAV3, VCP, VGLL4, VIPR1, VPS28, WASF3, WASHC2A, WASHC5, WDR1, WDR13, WDR45, WDR48, WDR5B, WDR73, WRAP53, WWOX, WWTR1, XBP1, XPO7, YIPF1, YIPF2, YTHDF1, ZBTB10, ZER1, ZFP69B, ZHX2, ZHX3, ZIC3, ZKSCAN1, ZNF200, ZNF236, ZNF239, ZNF287, ZNF32, ZNF432, ZNF446, ZNF507, ZNF512B, ZNF536, ZNF696, ZNF83, ZSCAN32, ZSWIM8

Column: pone.0001816.s001.xls-MAPK_down_Creighton-Symbol
Genes (255): AAR2, ABHD10, ACACB, ACKR3, ADCY1, ADGRG1, ADIPOR2, ADIRF, ADNP, AHCY, AKTIP, ANAPC5, ANGEL1, AOPEP, APAF1, APIP, APTX, ARHGAP8, ARHGEF9, ARL1, ARMCX6, ATP5ME, ATPAF2, AVL9, BCAT2, BCKDK, BCL11B, BCL2, BCS1L, BMERB1, BTG1, C2CD5, CACNA1D, CASP6, CCDC170, CDV3, CELSR2, CHPT1, CHST5, CHTOP, CINP, CITED2, CKS2, CNOT9, COX6C, CPS1, CRBN, CSE1L, CSPG5, CSTF3, CXCL12, CYP2J2, DCPH1, DDAH1, DDX27, DHX40, DLC1, DNAJB12, DNMT3B, DNPEP, EFHD1, EGR3, EIF2B4, EIF3C, EIF3E, ELF5, ELOVL4, ENY2, ESR1, FAM216A, FAM234B, FAN1, FASTK, FBXO28, FBXW2, FGFR4, FLNB, GAGE1, GAGE4, GALC, GALNT12, GAS2L1, GDAP1, GEMIN6, GNPTAB, GPC5, GPD1L, GREB1, GTF2E1, H2AZ2, HEBP1, HELZ, HEMK2, HSPB8, HTR2C, ID2, IFT122, IFT52, IFT57, IFT74, IGSF3, INSIG2, INSR, INTS13, ITGAE, ITPK1, ITPRID2, KBTBD4, KCNK15, KCNK5, KIF5C, KRT13, KRT24, LAMTOR2, LANCL2, LONP2, LSM3, LTA4H, LTBP1, MAP3K8, MAP7, MCM2, MDC1, MEAF6, MECOM, MPDZ, MPPED2, MRFAP1L1, MRPS30, MRS2, MSMB, MTIF2, MTMR1, MYB, MYT1, NAP1L1, NCAM2, NDUFA8, NDUFV2, NEK4, NET1, NHERF1, NOL11, NOP16, NPR3, NR4A2, NR5A2, OSBPL9, OSER1, OSGEPL1, OSTF1, P2RX4, PAPOLA, PBX1, PCCB, PCMT1, PCP4, PDCD4, PDGFC, PDS5A, PDZK1, PEX7, PGR, PI4KB, PIAS2, PIK3C3, PLCG1, PLCH1, POLD2, POLG2, PRDM4, PRDX3, PRICKLE4, PROS1, PRPF31, PSMD4, PSTPIP2, RAB29, RAD21, RASGRP1, REEP1, REL, RET, RFC1, RIDA, RLN2, RMND1, RPL13A, RPL14, RPL15, RPL18, RPLP0, RPN2, RPS11, RPS21, RSBN1, RUNDC3B, RUVBL2, SARAF, SCAF8, SDC2, SEMA3B, SGCG, SH3BP5, SLC15A2, SLC25A10, SLC25A12, SLC25A21, SLC25A6, SLC35A3, SLC35E3, SMAD7, SMARCE1, SNX4, SPATA7, ST8SIA3, STUB1, SUSD4, TAB2, TATDN2, TBC1D5, TCFL5, TCN1, TDRD3, TFF1, TGIF2, TIAM1, TMEM14A, TMEM183A, TMPRSS3, TOB1, TOP2B, TPD52L1, TRAF3IP2, TRIAP1, TRIM23, TST, TTC39A, TXNL4A, UBE3B, UBP1, UGT2B15, UNC13B, UQCC1, UQCR10, UST, WNT2B, WRAP53, XPO7, ZFP64, ZFP69B, ZNF239, ZNF432, ZNF512B, ZNF83

Column: pone.0001816.s001.xls-cyclinD1_down_Lamb-Symbol
Genes (107): ACAP1, ALK, ALOX12, AOC2, AQP1, AQP2, ARFIP1, ARMCX6, BCAT2, BNIP1, BRD2, BTN2A1, CCL22, CCR6, CD36, CD3E, CD80, CDH15, CEACAM4, CELA2A, CFHR2, CHRM5, COL1A1, COL2A1, COXFA4, CRIP2, CSF1R, CSK, CSN3, CST4, CSTF3, CX3CR1, CXCR2, EFNB1, EFNB3, F3, GAMT, GGT5, GH2, GNB3, GRIK1, GRM4, GUCA2A, HMGCL, HNRNPA2B1, HTR7, IGFBP4, IL2RG, IRF5, ITGAD, ITPK1, IVL, KRT16, LEP, LGALS9, LLGL1, MADD, MAPK3, MDM4, MLH1, MTMR11, NBR1, NCAPD3, NPAT, NR0B2, NTRK2, ORC3, PAK1, PALM, PCDH1, PCOLCE, PCP4, PLGLB2, POLA2, PRIM2, PTGIS, PTPRN, PTPRU, RAB11B, RFX5, RNF10, RNF113A, RPA2, RPA3, RPL39, SALL2, SCN1B, SIRPB1, SKP2, SLC14A2, SLC5A5, SRD5A1, TEF, TNC, TNXB, TP53I11, TPT1, TRD, TSC22D3, UPK2, UQCRH, USP11, VIPR2, VPS72, WARS1, XPC, ZNF91

Column: pone.0001816.s001.xls-Akt_down_Majumder-Symbol
Genes (727): ABCC10, ABCE1, ABHD14A, ACAD10, ACAD9, ACAT1, ACKR3, ACP2, ACRBP, ACSL1, ACSL5, ACTA2, ACTB, ACTG2, ADAM22, ADGRA2, ADGRL1, ADH1A, ADRB3, AEBP1, AGR2, AHCTF1, AHCY, AKAP12, AKAP8, ALDH1A1, ALPL, AMPD2, AMZ2, ANAPC5, ANGEL2, ANKRD24, ANTXR1, ANXA2, AP1G2, AP3M1, APBB2, APEX1, APOD, APOE, APRT, AQP5, ARCN1, ARHGAP12, ARHGAP8, ARHGEF12, ARHGEF25, ARID2, ART3, ASF1A, ASH1L, ASS1, ATG13, ATP11B, ATP2A2, ATP5F1C, ATP5MC2, AXIN2, AZGP1, B3GALNT2, B4GALT4, BACE1, BAZ1B, BCKDK, BCLAF1, BET1, BKGD, BMP1, BMPR1B, BTBD1, C19orf12, C1QBP, C6orf136, C9orf85, CACFD1, CALD1, CAMK1D, CAMK2G, CAMKK2, CAPZB, CARM1, CAV1, CAV2, CAVIN2, CBS, CBX3, CCND1, CCND2, CCT3, CD200, CD248, CDC123, CDC16, CDC37L1, CDH11, CDH16, CDK16, CDK2AP1, CDK5RAP3, CEBPA, CELA2A, CFL1, CGGBP1, CHRAC1, CLDN10, CNBP, CNN1, CNN2, CNOT6L, CNPPD1, CNPY3, COL14A1, COL17A1, COL18A1, COL1A2, COL25A1, COL4A1, COL4A5, COL5A1, COL6A1, COL6A2, COL6A3, COPA, COPG2, COQ8A, COX4I1, COX7A2L, CPD, CPSF3, CRYZL1, CSDC2, CSF1R, CSN1S1, CTDSP2, CXCL12, CYP2F1, CYTH3, DACT1, DAPK1, DCN, DCTN1, DDIT4L, DDX17, DEK, DERL1, DERL3, DGKA, DHRS7, DHX8, DMPK, DNAJA2, DNAJA3, DPYSL3, DST, DUSP7, ECI1, ECI2, EEF1G, EFEMP1, EFEMP2, EFS, EGF, EIF3D, EIF3E, EIF3F, EIF3I, EIF4E3, EIF4EBP1, EIF4H, EIF5A, ELF2, ELOVL2, ELP2, EMC2, EPB41, EPB41L2, EPN2, ERLIN1, ESR2, ETFB, EXT2, FADS1, FAF1, FAH, FBXO32, FCN1, FDXR, FERMT2, FGF1, FHL1, FKBP11, FKBP1A, FKBP9, FLNA, FMC1, FMO2, FMO5, FMOD, FNBP1, FNTA, FOXP1, FPGS, FRAT2, FST, FURIN, FXYD1, G3BP2, G6PC2, GALNT1, GART, GAS1, GAS6, GATAD2B, GCAT, GDPD3, GFRA1, GFUS, GGT1, GHR, GID4, GJA1, GKAP1, GLG1, GLUD1, GNA12, GNA14, GNAT2, GNG11, GNMT, GOLM1, GPATCH1, GPM6B, GPR21, GPRASP1, GRB10, GRHL1, GRHL2, GSN, GSTA4, GTF2I, H2AZ2, HADH, HARS2, HDLBP, HEXB, HEXIM1, HIBADH, HINT1, HM13, HMGCS2, HNRNPA1, HNRNPA3, HNRNPDL, HRC, HSD17B12, HSD3B7, HSPB1, HTATSF1, HTRA1, HYCC1, IARS1, IBSP, ICA1, ICE1, IDE, IFFO1, IFT140, IGF1, IGFBP2, IGFBP4, IGFBP5, IGFBP6, IGFBP7, IL17RC, IL17RE, IL1RAP, IL4I1, IMMP1L, IMP3, IMPDH1, ING1, INMT, IRS1, ISCA1, ISCU, ISL1, ISLR, ITGA6, ITGBL1, ITPR1, JTB, KAT7, KCMF1, KCNAB3, KCNK1, KCNK3, KCNN4, KCTD12, KDELR2, KDELR3, KIF1B, KITLG, KLF9, KRT15, KRT5, KRTCAP2, L2HGDH, LAMA2, LAMA4, LAMC1, LANCL2, LAP3, LARP1B, LDHB, LGR5, LIMD1, LMAN1, LMCD1, LTBP4, LTK, LUC7L, LUC7L2, LYPLA2, LZTS2, MAF1, MAGED1, MAN1A1, MAP4K3, MAPK13, MARVELD1, MAT2A, MATN2, MATR3, MBNL1, MBTD1, MCTS1, MED9, MEF2A, MEPE, MERTK, MFAP4, MFSD1, MGAT2, MIA, MIA2, MINDY1, MKRN1, MLXIP, MLXIPL, MMD, MMP2, MOB1A, MOGS, MORF4L1, MPDZ, MPL, MRFAP1, MRPL39, MRPS31, MSL2, MSRB1, MTHFD1, MTHFD2, MTX1, MYH1, MYH11, MYL9, MYLIP, MYLK, MYOC, NADK, NAPA, NAPG, NARS1, NCOA1, NCOR2, NDN, NDUFA12, NDUFA7, NDUFB11, NDUFV2, NELFB, NEXN, NFAT5, NFIX, NHERF2, NID1, NISCH, NKTR, NKX3-1, NME2, NMNAT3, NOA1, NOL7, NOP53, NOTCH1, NPEPL1, NPM3, NR1D2, NR3C1, NRBP2, NUDT4, NUP88, ODF2, ODR4, OGN, OLFM1, OS9, OSBP, OSBPL1A, P2RX1, PA2G4, PADI3, PAFAH1B1, PAK1IP1, PAPSS2, PARD6G, PCBP4, PCCA, PDCD4, PDGFA, PDHB, PDIA5, PDIA6, PENK, PEX14, PHF1, PHGDH, PI16, PIGQ, PIK3C2G, PITPNM1, PJA2, PKD2, PKP1, PLA2G4A, PLCB4, PLD1, PLEK2, PLN, PLP2, PLPP3, PLTP, POLD2, POLI, POLR3E, POMGNT1, POP5, POU2F1, PPP1R3C, PPP2CA, PPP2R1A, PPP2R2D, PPP3CA, PPP6C, PPP6R3, PREB, PRELP, PRKCB, PRNP, PRODH, PROM1, PROM2, PRRT1, PRSS23, PSAP, PSMA6, PSRC1, PTCH1, PTGR3, PTMA, PTOV1, PTTG1IP, PUM2, PURB, PXN, PYGM, QDPR, QKI, R3HDM1, RAB14, RAB29, RABGAP1L, RACK1, RAD50, RAMP1, RAMP2, RAP1A, RARS2, RBBP7, RBL2, RBM26, RBM5, RBP1, RBPJ, RCL1, REEP5, REV3L, RFFL, RHBDD3, RHEB, RNPEPL1, ROCK1, RORA, RORC, RPGRIP1, RPL10, RPL10A, RPL13, RPL15, RPL17, RPL18, RPL22, RPL23, RPL26, RPL27, RPL28, RPL29, RPL31, RPL35, RPL35A, RPL36AL, RPL37A, RPL4, RPL5, RPL6, RPL7, RPL7A, RPL8, RPS10, RPS13, RPS14, RPS16, RPS17, RPS18, RPS2, RPS21, RPS24, RPS29, RPS3, RPS5, RPS6, RPS6KB2, RPS7, RPS8, RPSA, RTKN, RTRAF, S100A1, S1PR3, SACM1L, SAR1A, SASH1, SCAF11, SCARB1, SCCPDH, SCP2, SDHB, SEC11A, SEC16A, SEC24C, SEC24D, SEC31A, SEC61A1, SEC61B, SEC61G, SEC62, SELENOP, SELENOS, SEPHS2, SERP1, SERPING1, SET, SFRP2, SH3BGR, SH3BGRL, SHMT1, SIRT3, SKIC8, SLC18A1, SLC19A1, SLC1A5, SLC22A1, SLC25A29, SLC25A3, SLC25A4, SLC37A4, SLC3A1, SLC41A1, SLC4A4, SLC50A1, SLC5A3, SLC7A5, SLC7A6, SLCO3A1, SMARCD3, SMC1A, SMO, SMOC2, SMYD1, SNAP47, SNRNP27, SOD1, SORT1, SP1, SPARC, SPARCL1, SPCS1, SPCS3, SPOCK2, SPRED1, SRP54, SRP68, SRPRA, SRRM2, SRSF11, SSR2, SSR3, STAB1, STAG2, STARD7, STC1, STX17, STX18, STX5, SUB1, SULT1E1, SUMO1, SUMO2, SUN2, SUSD2, SVIL, TACR3, TAF10, TAGLN, TAP1, TBCE, TBL1X, TCEA1, TCF21, TCF4, TCF7L1, TESK2, TFAP2A, TGFB2, TGM2, THAP11, THYN1, TIMM17B, TINAGL1, TLE1, TLN1, TM2D2, TM9SF2, TMA7, TMED10, TMED9, TMEM165, TMEM176A, TMEM176B, TMEM184C, TMEM230, TMEM234, TMEM39A, TMSB10, TNS1, TP63, TPD52, TPD52L2, TPM2, TPR, TPRG1L, TPST1, TPST2, TRAM1, TRIM2, TRIM28, TRIM33, TRIM37, TRIM39, TRIM44, TRIOBP, TSLIG3A, TSPAN2, TSPAN4, TSPYL4, TTF1, TTI1, TTI2, TUBA1A, TULP3, TXLNG, U2AF2, UBB, UBE2D3, UBQLN1, UBR5, UBR7, UFC1, UQCRB, URI1, USE1, USO1, VAPB, VBP1, VCAN, VDAC1, VEGFD, WDFY2, WDR77, WEE1, WNK4, WNT8B, WWOX, XBP1, XRN1, YIF1A, YIPF2, ZFYVE21, ZNF112, ZNF148, ZNF274, ZNF275, ZNF277, ZNF385A, ZNF672, ZRANB2
